Paper: PMC12852894
Source: Rummagene, which extracts columns of genes from supplementary tables. Genes are given as human symbols even where the study used another organism, and not in the table's order.

Column: 41467_2025_67840_MOESM1_ESM.pdf-21-Unnamed_57
Genes (14): ALCAM AXL B3GALT5 CD38 CD44 CD46 CD70 CDH3 CDH6 CEACAM5 CEACAM6 CLDN18 DLK1 DLL3

Column: 41467_2025_67840_MOESM3_ESM.xlsx-Sup_data_1-Unnamed_4
Genes (69): ADAM9 ALCAM AXL B3GALT5 CA9 CD274 CD276 CD38 CD44 CD46 CD70 CDH3 CDH6 CEACAM5 CEACAM6 CFC1B CLDN18 CLDN6 DLK1 DLL3 DPEP3 EDNRB EFNA4 EGFR ENPP3 ERBB2 ERBB3 F3 FAP FGFR2 FGFR3 FN1 FOLH1 FOLR1 FUT2 GPNMB GUCY2C HAVCR1 IGF1R ITGAV ITGB6 KIT LAMP1 LRRC15 LY6E LY75 LYPD3 MET MSLN MUC1 MUC16 NCAM1 NECTIN4 NT5E PTK7 ROR1 ROR2 SEZ6 SLC34A2 SLC39A6 SLC44A4 SLITRK6 ST8SIA1 STEAP1 TACSTD2 TFRC TNFRSF8 TPBG VTCN1

Column: 41467_2025_67840_MOESM4_ESM.xlsx-Sup_data_2-Suppl_Data_2_List_of_ADC_targets; 41467_2025_67840_MOESM4_ESM.xlsx-Sup_data_2-Unnamed_1; 41467_2025_67840_MOESM5_ESM.xlsx-Sup_data_3-Unnamed_1; 41467_2025_67840_MOESM6_ESM.xlsx-Sup_data_4_1-Suppl_Data_4_1_metastases_vs_primary_untreated; 41467_2025_67840_MOESM6_ESM.xlsx-Sup_data_4_2-Suppl_Data_4_2_ILC_vs_IBC-NST_metastases; and 12 more
Genes (72): ADAM9 ALCAM AXL B3GALT5 CA9 CD274 CD276 CD38 CD44 CD46 CD70 CDH3 CDH6 CEACAM5 CEACAM6 CFC1B CLDN18 CLDN6 DLK1 DLL3 DPEP3 EDNRB EFNA4 EGFR ENPP3 EPHA2 EPHA5 ERBB2 ERBB3 F3 FAP FGFR2 FGFR3 FN1 FOLH1 FOLR1 FUT2 GPNMB GUCY2C HAVCR1 IGF1R ITGAV ITGB6 KIT LAMP1 LRRC15 LY6E LY75 LYPD3 MET MSLN MUC1 MUC16 NCAM1 NECTIN4 NOTCH3 NT5E PTK7 ROR1 ROR2 SEZ6 SLC34A2 SLC39A6 SLC44A4 SLITRK6 ST8SIA1 STEAP1 TACSTD2 TFRC TNFRSF8 TPBG VTCN1

Column: 41467_2025_67840_MOESM4_ESM.xlsx-Sup_data_2-Unnamed_3
Genes (24): ALCAM CD274 CD276 CEACAM5 CEACAM6 EGFR ERBB2 ERBB3 FGFR2 FGFR3 FOLH1 GUCY2C ITGAV KIT MUC16 NCAM1 NT5E PTK7 SLC34A2 SLC39A6 TACSTD2 TFRC TNFRSF8 VTCN1

Column: 41467_2025_67840_MOESM8_ESM.xlsx-Sup_data_6_1-Suppl_Data_6_1_Weighted_correlation_across_all_metastases; 41467_2025_67840_MOESM8_ESM.xlsx-Sup_data_6_1-Unnamed_1; 41467_2025_67840_MOESM8_ESM.xlsx-Sup_data_6_2-Suppl_Data_6_2_Weighted_correlation_across_all_metastases_in_patients_with_HR_HER2-_BC; 41467_2025_67840_MOESM8_ESM.xlsx-Sup_data_6_2-Unnamed_1; 41467_2025_67840_MOESM8_ESM.xlsx-Sup_data_6_3-Suppl_Data_6_3_Weighted_correlation_across_all_metastases_in_patients_with_TNBC; and 1 more
Genes (69): ADAM9 ALCAM AXL B3GALT5 CA9 CD274 CD276 CD38 CD44 CD46 CD70 CDH3 CDH6 CEACAM5 CEACAM6 CLDN18 DLK1 DLL3 EDNRB EFNA4 EGFR ENPP3 EPHA2 EPHA5 ERBB2 ERBB3 F3 FAP FGFR2 FGFR3 FN1 FOLH1 FOLR1 FUT2 GPNMB GUCY2C HAVCR1 IGF1R ITGAV ITGB6 KIT LAMP1 LRRC15 LY6E LY75 LYPD3 MET MSLN MUC1 MUC16 NCAM1 NECTIN4 NOTCH3 NT5E PTK7 ROR1 ROR2 SEZ6 SLC34A2 SLC39A6 SLC44A4 SLITRK6 ST8SIA1 STEAP1 TACSTD2 TFRC TNFRSF8 TPBG VTCN1
